Paper: PMC11182748
Gene lists read by software from the paper's tables and supplementary files (Rummagene). Names were converted to human gene symbols, whatever the organism studied; row order is not kept.

Column: 44161_2024_488_MOESM2_ESM.xlsx-Sup_Tab_8_GWAShitsASCVD-Unnamed_4
Genes (139): ABCG8, ABO, ACER2, ADH1C, AKAP13, ANGPTL4, APOB, APOE, ARFGEF2, ARHGAP26, ARHGAP42, ARHGEF26, ARVCF, ASZ1, ATP1B1, ATP2B1, ATXN2, BCAS3, BMAL1, BMP1, C1S, C5, CABIN1, CASZ1, CD109, CDC123, CDH13, CDKN1A, CELSR2, CFAP161, CFDP1, CNNM2, COG5, COL4A2, CSNK1G3, DAB2IP, EDNRA, EIF2B2, ELL, ENSA, FER, FES, FGD5, FGD6, FGF5, FLT1, FN1, FNDC3B, FOXC1, FTO, GEM, GIGYF2, GNG7, GSS, GUCY1A1, HAUS6, HDAC9, HHIPL1, HSD17B12, HTRA1, IL6R, ILRUN, JCAD, KCNK3, KCNK5, KIAA1217, KLF2, LDLR, LIPA, LPA, LPL, MAGI3, MAP1S, MARK3, MAT2A, MMP13, MORF4L1, MORN1, MRAS, MYO9B, N4BP2L2, NAT2, NOA1, NOS3, OSM, OTUD7B, PALLD, PARP12, PCSK9, PHACTR1, PIP4K2B, PLCE1, PLCG2, PLEKHG1, PLPP3, PMFBP1, PPP2R3A, PRDM16, PRIM2, PTK7, R3HCC1L, RAC1, SCARB1, SERPINA1, SERPINH1, SF3A3, SHROOM3, SIPA1, SMAD3, SMG6, SNRPD2, SORBS2, SPATS2L, SRFBP1, STN1, SWAP70, SYNE1, TCF7L2, TMEM106B, TMEM41B, TNS1, TOM1L2, TRIM5, TSPAN14, UBA7, UHRF1, UMPS, UNC13D, USP36, VEGFA, VPS11, WDR12, WT1, ZEB2, ZNF652, ZNF804A, ZNF827, ZNF831, ZPR1

Column: 44161_2024_488_MOESM2_ESM.xlsx-Sup_Tab_9_GWAShitsMDD-ASCVD-Unnamed_4
Genes (55): ABCG8, ACSS2, ADH1C, ARHGAP26, ARHGEF26, BMAL1, CFAP161, CNNM2, COL4A1, CUX2, CXCL12, DAB2IP, DLG2, DNM2, ELL, FABP2, FGF5, FOXP2, GIGYF2, GUCY1A1, JCAD, KDM2B, LPL, MAP1S, MIA3, MMP13, MORF4L1, NECTIN2, NME7, OASL, PCIF1, PHACTR1, PLPP3, PPP2R3A, PRDM16, PTK7, RAC1, RPH3A, RRP1B, SCARB1, SEMA5A, SIPA1, SLC22A1, SMG6, SNX27, STKLD1, STN1, SWAP70, TMEM41B, TNS1, TRAIP, VWDE, ZNF652, ZNF804A, ZNF827

Column: 44161_2024_488_MOESM2_ESM.xlsx-Sup_Tab_10_eQTL_MDD-ASCVD-Unnamed_2; 44161_2024_488_MOESM2_ESM.xlsx-Sup_Tab_10_eQTL_MDD-ASCVD-Unnamed_3
Genes (28): ADH1B, ANAPC5, ARHGEF26, AS3MT, BLTP3A, BORCS7, CNNM2, DHX36, DMAC2, DRC3, ELL, FBN2, GABPB2, GUCY1A1, ILRUN, INA, KLC3, NBR1, NCOA6, PCCB, PROCR, RNASEH2C, SNORC, SNRPC, SNX32, TOM1L2, WFDC3, ZNF831
